Source: Rummagene, which extracts columns of genes from supplementary tables. Genes are given as human symbols even where the study used another organism, and not in the table's order.

Genes (7): CCL2, IFNG, IL10, IL4, IL6, TNF, VEGFA
Column: 41467_2020_18755_MOESM4_ESM.xlsx-Fig_S9B-Unnamed_3

Paper: PMC7560616
